Paper: PMC8457835
Gene lists read by software from the paper's tables and supplementary files (Rummagene). Names were converted to human gene symbols, whatever the organism studied; row order is not kept.

Column: elife-69719.nxml--Protein
Caption: SNPs were assigned to the ABO gene by the Open Targets Genetics V2G pipeline (**Table 1**)  Summary of proteins reported in our study and the different sources of evidence supporting their prioritisationNo. of cis-acting SNPsABOQSOX2CD209FAM3DSELEADGRF5ICAM1TIE1IL6RFASOAS1THBS3
Genes (12): SELE, ADGRF5, OAS1, ICAM1, THBS3, CD209, FAM3D, FAS, QSOX2, IL6R, ABO, TIE1

Column: elife-69719-supp6.xlsx-Sheet1-Protein-wide_association_of_the_ABO_signal
Caption: two datasets illustrated in Figure 3, and associations from all three datasets tabulated in **Supplementary file 6**  Protein-wide association studies (at study-specific Bonferroni thresholds) of the ABO signal using three proteomic datasets (Sun et al., Emilsson et al., Suhre et al.)
Genes (44): DSG2, INSR, CHST15, QSOX2, FAM177A1, GNS, ICAM1, GLCE, CD200, SELE, ICAM4, VWF, DPEP2, CCL28, ADGRF5, IL3RA, ROBO4, FAM3D, LIFR, CD36, LRRC32, FAM3B, MET, TIE1, FLT4, SHANK3, EPHA4, C1GALT1C1, ICAM2, B3GNT2, MBL2, ABO, CD209, GOLM2, TPST2, ENG, KIN, SELP, CHST11, GOLM1, KDR, ICAM5, F8, PNPLA2

Column: elife-69719-supp3.xlsx-Sheet1-Unnamed_16
Caption: position of exon 6, were not missense variants or in LD with missense variants (**Supplementary file 3**)  Pan-Mendelian randomisation outcomes at p<0.05, each association divided into cis- or trans-pQTLs
Genes (135): SLC19A2, HLA-DQA2, HLA-B, ACAD10, PLG, TNFSF8, HLA-DMB, BCL3, SIRAL1, RHOA, RPP21, C4A, CEACAM19, CCR3, RNF39, LY6G5C, PRKCA, TREX1, HLA-A, RALGDS, CELSR2, NUFIP2, USP4, RAD52, SURF6, ADAMTS13, PTCHD4, SNX7, BCAM, SFMBT1, ELAPOR1, TNXB, VARS2, PSMB9, FUT2, OBP2B, SHISA5, BCAR1, CD320, TAF13, HLA-DQB1, CCR1, PSRC1, RNF123, CHPT1, ATP1B1, NT5DC2, NTNG2, NTN5, GRM2, PSAP, APOE, ABHD14B, SIGLEC12, SKIC2, BAG6, MICB, MAP4, SURF1, CCR2, BCAT1, CEP112, VSIR, OR2C3, DCAF1, NME7, RBM6, DNMBP, GBGT1, RYBP, SULT2B1, CFH, ALS2CL, SIGLEC14, PVR, COL11A2, ABCF1, MGAT5, MUC22, ZNF589, ZFP57, SCARA5, AXIN2, ST3GAL6, HLA-DQA1, MICA, CFB, ABHD14A, APOH, LTF, SACK1E, APEH, CLCC1, HLA-G, HLA-DOA, SARM1, CCDC85C, A1BG, APOC4, PSMB8, REEP3, F5, ZSCAN9, LST1, CPN1, FILIP1L, THSD7B, DOCK3, TAFA1, SCAP, TMEM163, NCR3, ALAS1, NDUFA7, HLA-C, CRIPTO, ABO, CCNT2, EHMT2, AMT, CLASRP, CBLC, BLZF1, BRD2, LIMD1, SLC16A11, FOXRED1, IL6ST, TNC, GNL3, NECTIN2, UBA7, CDH23, DDR1, HLA-DRB5
